Source: Rummagene, which extracts columns of genes from supplementary tables. Genes are given as human symbols even where the study used another organism, and not in the table's order.

Genes (17): ATAD3B, COLQ, CXCL17, DHODH, EED, GOLGA8A, IGLL1, NBPF3, NUTM2A, PNMA1, POLR2J, RPL3, RPS8, SKI, TMOD1, VAC14, ZNF490
Column: or-41-05-3089.nxml--Unnamed_7
Caption: be cancer-related. After this selection, only two piRNAs, i.e., DQ579739 and DQ600515, were included (**Table II**)  Top piRNAs significantly differentially expressed between the cases and controlsGeneSKICOLQVAC14EEDATAD3BPOLR2JCXCL17to LOC100507334FAM225Ato TLE4RPS8IGLL1to LOC100652909NUTM2AGOLGA8ARPL3NBPF3to EPCAMto LOC400685to LOC100507584to IQSEC1to LOC100287846ZNF490HERC2P7to TEKT4to WBP2NLto HOXB5DHODHTMOD1PNMA1

Genes (6): COLQ, IGLL1, PNMA1, POLR2J, SAYSD1, VAC14
Column: or-41-05-3089.nxml--Unnamed_2

Paper: PMC6448102
